Paper: PMC4929061
Source: Rummagene, which extracts columns of genes from supplementary tables. Genes are given as human symbols even where the study used another organism, and not in the table's order.

Column: v1.xml-Table_1-Case
Genes (6): C4A, C3, C7, C6, C5, C2
